Paper: PMC8777508
Source: Rummagene, which extracts columns of genes from supplementary tables. Genes are given as human symbols even where the study used another organism, and not in the table's order.

Column: 12672_2021_Article_430.nxml--Target
Caption: dysregulated miRNAs affect one or several hallmarks of cancer for tumor initiation and development. Table**1**  The role of miRNAs in various cancersCCNG2PTENEZH2SOX6SMAD4VEGF-ARASSF8FGFRL1XIAPPDCD4SOCS2Bcl-2Notch3CXXC4
Genes (12): BCL2, CCNG2, CXXC4, EZH2, FGFRL1, PDCD4, PTEN, RASSF8, SMAD4, SOCS2, SOX6, XIAP
